Paper: PMC9399837
Gene lists read by software from the paper's tables and supplementary files (Rummagene). Names were converted to human gene symbols, whatever the organism studied; row order is not kept.

Column: DataSheet_1.docx-1-AKT1
Caption: 17 genes were included in the panel. Finally, sequencing was performed for 107 genes (**Supplementary Table 2**)  Click here for additional data file
Genes (10): BRAF DDIT3 DMAP1 ETV4 FOXO1 NCOA1 NUMBL PLAG1 ROS1 TFG

Column: DataSheet_1.docx-1-AKT2
Caption: 17 genes were included in the panel. Finally, sequencing was performed for 107 genes (**Supplementary Table 2**)  Click here for additional data file
Genes (10): BRD3 DNAJB1 ETV5 FUS MEAF6 NCOA2 NUTM1 PPARG RSPO2 THADA

Column: DataSheet_1.docx-1-AKT3
Caption: 17 genes were included in the panel. Finally, sequencing was performed for 107 genes (**Supplementary Table 2**)  Click here for additional data file
Genes (10): BRD4 EGFR ETV6 GLI1 MET NOTCH1 NUTM2A PRKACA RSPO3 TMPRSS2

Column: DataSheet_1.docx-1-ALK
Caption: 17 genes were included in the panel. Finally, sequencing was performed for 107 genes (**Supplementary Table 2**)  Click here for additional data file
Genes (10): CAMTA1 EPC1 EWSR1 HMGA2 NOTCH2 NUTM2B OGA PRKCA SS18 USP6

Column: DataSheet_1.docx-1-AR
Caption: 17 genes were included in the panel. Finally, sequencing was performed for 107 genes (**Supplementary Table 2**)  Click here for additional data file
Genes (10): CCNB3 ERBB2 FGFR1 INSR MRTFB NR4A3 PDGFB PRKCB STAT6 VGLL3

Column: DataSheet_1.docx-1-ARHGAP26
Caption: 17 genes were included in the panel. Finally, sequencing was performed for 107 genes (**Supplementary Table 2**)  Click here for additional data file
Genes (10): CDK2 ERBB4 FGFR2 JAK3 MN1 NRG1 PDGFRA PTCH1 TAF15 YAP1

Column: DataSheet_1.docx-1-AXL
Caption: 17 genes were included in the panel. Finally, sequencing was performed for 107 genes (**Supplementary Table 2**)  Click here for additional data file
Genes (10): CIC ERG FGFR3 JAZF1 MSMB NTRK1 PDGFRB PTPN1 TCF12 YWHAE

Column: DataSheet_1.docx-1-BCL2
Caption: 17 genes were included in the panel. Finally, sequencing was performed for 107 genes (**Supplementary Table 2**)  Click here for additional data file
Genes (9): CNOT2 ESR1 FGR KIT MUSK NTRK2 PHF1 RAF1 TERT

Column: DataSheet_1.docx-1-BCOR
Caption: 17 genes were included in the panel. Finally, sequencing was performed for 107 genes (**Supplementary Table 2**)  Click here for additional data file
Genes (9): COL6A3 ESRRA FOS MAML2 MYB NTRK3 PIK3CA RELA TFE3

Column: DataSheet_1.docx-1-BCORL1
Caption: 17 genes were included in the panel. Finally, sequencing was performed for 107 genes (**Supplementary Table 2**)  Click here for additional data file
Genes (9): CSF1 ETV1 FOSB MAST1 MYBL1 NUAK1 PKN1 RET TFEB
